Paper: PMC5828245
Gene lists read by software from the paper's tables and supplementary files (Rummagene). Names were converted to human gene symbols, whatever the organism studied; row order is not kept.

Column: 13073_2018_523_MOESM5_ESM.xlsx-Sheet1-Unnamed_4
Caption: the number of SNPs overlapping macrophage DHSs ranges from 1 to 11 (Additional file **5**)  Table S5. AD-risk SNPs overlapping macrophage DHS. (XLSX 10 kb)
Genes (21): AGFG2 ATG16L1 BIN1 C1QTNF4 CASS4 CD2AP CELF1 CLU EPHA1 FNBP4 GNPNAT1 MS4A2 MS4A6A NDUFS3 PICALM PILRA PTK2B PTPRJ RAPSN RIN3 RTF2

Column: 13073_2018_523_MOESM5_ESM.xlsx-Sheet1-Unnamed_5
Caption: the number of SNPs overlapping macrophage DHSs ranges from 1 to 11 (Additional file **5**)  Table S5. AD-risk SNPs overlapping macrophage DHS. (XLSX 10 kb)
Genes (16): CASS4 CD2AP CELF1 CHRNA2 CYP27C1 EED EPHX2 FERMT2 INPP5D MS4A2 MS4A6A MTCH2 NUP160 NYAP1 PTPMT1 SLC24A4

Column: 13073_2018_523_MOESM7_ESM.xlsx-snp_annotation-Unnamed_4
Caption: brain macrophage in AD genetic risk mechanisms. We observed enrichment z scores ranging from 2.**7**  Table S6. AD-risk SNPs that overlap microglia ATAC-seq peaks. (XLSX 12 kb)
Genes (14): ATG16L1 BIN1 CASS4 CD2AP CLU FNBP4 MS4A2 NDUFS3 PICALM PILRA PTK2B RAPSN RIN3 RTF2

Column: 13073_2018_523_MOESM7_ESM.xlsx-snp_annotation-Unnamed_5
Caption: brain macrophage in AD genetic risk mechanisms. We observed enrichment z scores ranging from 2.**7**  Table S6. AD-risk SNPs that overlap microglia ATAC-seq peaks. (XLSX 12 kb)
Genes (10): CASS4 CD2AP CELF1 CHRNA2 CYP27C1 EED EPHX2 INPP5D MS4A6A SLC24A4

Column: 13073_2018_523_MOESM8_ESM.xlsx-Sheet1-Unnamed_5
Caption: In the macrophage DHS, this identified 15 enriched motifs (Additional file **8**)  Table S7. Results from the de novo motif analysis performed using HOMER on the macrophage DHS. (XLSX 10 kb)
Genes (12): BATF CEBPA CTCFL EGR1 EGR2 MEF2A MITF NF1 REST SPI1 YY1 ZSCAN22
